Source: Rummagene, which extracts columns of genes from supplementary tables. Genes are given as human symbols even where the study used another organism, and not in the table's order.

Genes (1918): IL6ST, DAPP1, SOSTDC1, EIF2AK2, CBLC, FBN2, PLA2G4B, MAD1L1, STXBP2, PRAME, UBE2N, ACTA2, KCNJ8, ADCYAP1, RAB17, WIPI1, RCAN2, EIF3G, XRCC3, CR1, RHOJ, MAN1A1, KAZN, PDE1C, RXRB, ITGA8, VIPR2, ETV1, TEAD1, IL17RD, APBB1IP, UPP1, NDE1, MAP3K8, GNAI3, TNFRSF1B, SFTPA2, CPLX1, UBD, S100A8, GRIK1, FLT1, MAPT, IGF1R, KCNIP4, IRF4, FAT1, CCDC136, AVPR1A, TRA2B, KDM4B, SNTG2, APRT, AOC2, BMPR2, GABBR1, NGFR, AKAP7, MECOM, IFNGR2, GRHL3, CACNA1A, PRICKLE1, SIPA1L1, HYAL1, GFRA1, CDK14, SPTBN1, DLC1, FGF1, RCC1, ARHGEF7, MMP14, DST, ALDH7A1, PARVA, SIX1, RORB, AFAP1, CNTN2, INPP5E, GRIN2D, ZDHHC17, ARL14, CNDP2, TGOLN2, DAB2, PTGIS, KCNJ16, PFKM, CTSF, MEIS1, ESRRG, SCNN1D, LMX1A, GATM, SMYD2, TAF7, UTRN, TCL1A, MYRIP, DOK5, SPDYA, TIMP2, TUBA8, GSC, CTBP1, ACAN, NAT1, EDNRB, TJP1, SNRPD3, SETDB2, BUB3, ANK2, TLE4, ANP32A, SCARF1, KCNAB2, CXCR1, RALBP1, PTPRG, MYOCD, ITGAL, PDCD6, PPP1R12C, PSEN2, ALDH3A1, LGALS8, FUT1, LMO7, CST7, TRDN, KCNB1, AGO2, S100A16, LUC7L3, KRT81, COL14A1, GAB1, NTRK3, INPP5A, HGS, SGMS2, CCR7, NNMT, FEZ1, PPP2R5A, DERL1, SUFU, MTOR, MAGI2, SORBS2, EGFR, FOSB, ULK2, MAP3K11, GRIK2, SIGLEC7, HOXA9, CTNND2, ABCC2, SPTBN4, ASAP1, CLDN11, CD28, TRIM27, DDX39B, RIMS2, FLT4, C2CD2L, DNM2, GPSM2, NR1H2, SLC8A1, CRY2, CDH6, KCNA2, PCSK5, MLH3, ROBO2, NDN, NME5, CD6, CMPK2, HSF1, HTRA1, PDZRN3, E2F5, SLC7A5, LZTS2, COMMD1, RASIP1, LCP1, CSDE1, EXT1, EPO, TGIF1, PLCB1, SEPHS2, HIC1, CAMKK2, PLEKHF2, RUSC2, PDE2A, LMO2, HTT, DPYSL2, SLC8A3, EPB41L2, HSPA1A, KALRN, NEDD4L, TPST1, ZNHIT1, IRS2, ARPC5L, GNG4, DCN, PBX2, EFNA2, IGFBP4, ST6GAL1, AGTR1, DSP, TSC22D1, CPAMD8, PITPNA, SCNN1A, SLC4A8, SP1, DLGAP3, MAP4K1, BDNF, GREM2, LIN7A, ISL1, MUC2, COL1A1, HLA-DPB1, JDP2, AHNAK, LILRB2, PRKAR1B, DCC, S100P, KCNN2, FBLN2, IL16, PACSIN1, BMPER, ZNF205, MTMR2, KCNJ15, RYR3, CREB3L3, PTPN5, FZD5, S1PR1, SEMA4B, NFE2L1, LGALS2, NCAM1, FXR2, BMPR1A, GHRL, BRF2, ARNT2, GPX7, CARD11, ATXN2, CARF, GNS, GALNT8, CYP3A7, KIDINS220, GDF6, CLPB, RUNDC3A, IL36R, ARSB, LTBP1, NRP2, WWP2, DYNC1I1, LCP2, CAMTA2, LNX1, NRSN2, BOK, AFF1, PIK3AP1, RORA, AQP4, ACSM1, PIP5K1A, KCNMA1, GRIK5, PLEKHB1, PLXND1, P2RX7, CARD16, TRPC4, ITGB1, DYNC1H1, MYL9, YTHDC1, LEPR, NR4A2, WT1, NT5C1B, DRC9, IL13, MADD, TSKU, TEAD3, GINS4, SMARCA4, GALNT7, IDO2, ANXA2, SNRPE, ALDH3B2, ARHGAP24, IVL, DTX3, PIP4K2A, CGN, CALCOCO2, MAPKBP1, CNTN1, PRKCE, SHB, CD19, PPP3CC, RSRC1, TRDMT1, NFIB, CLDN3, TERT, ATP2B4, LAMA1, DVL1, CMKLR2, CD247, ACSL1, VAMP8, FAIM2, MAFF, EPS15, DLL1, ATP4B, EHD1, HSPA8, RIPK4, CDR2, MUC4, ETS2, DNAJC2, EXOSC2, HMGA2, TBC1D4, EFEMP1, GRK5, KCNG2, F2RL1, CHMP6, MEIS2, ITGA9, STX8, PLEC, SCHIP1, GNE, GEM, SMPD3, GULP1, GNB5, FBN1, LTBR, CHST15, MICAL2, RYR2, ZBTB16, HLA-G, HOXB7, DBNL, MAPK15, MAP3K14, DUT, BCL6, POLR2C, FRS2, CCL2, ST3GAL6, RIMS1, C7, RIN2, PPARGC1A, SAP30BP, RAB8B, DDX17, FAT4, DPP4, TSPAN4, TRPC4AP, CSRP1, SLC34A1, LY86, PARVG, DSCAML1, NFE2L2, TULP2, SH3BP2, LAPTM5, EIF2B5, CLNK, SLC27A6, PRKCQ, EIF4G1, TRIP4, SSH1, IL1RN, SPG7, RPS6KC1, CD163, WWP1, PDE6G, GDF5, ARHGAP15, ATCAY, NEU4, UNC45A, PRKD1, GSN, LIMK1, TLN2, UPF2, PTTG1, RPH3A, KRT8, TCHP, MATN2, MGST2, TRAT1, GRM7, LSAMP, CES1, IL18RAP, DGKD, QPRT, MAD2L2, CLEC3B, IL20RB, MBP, C3AR1, INSR, DRD2, HDAC4, NPTX1, NFATC2, POR, TACR1, TWIST2, CDH13, ABCB1, RCC2, PRKCB, AGAP2, HNRNPF, ALK, MS4A2, PLSCR4, CKM, CALR, CEP55, NR5A1, HAND1, VCAM1, PRLR, ACTN3, ACAP1, ELMO1, ZMYND11, PMP22, IRF8, AMPH, ALOX15B, GPT, TRAF3, FTL, SPINT1, TP73, CCDC88C, HCN2, MEOX2, MSC, ZNF263, TOM1L2, SYNJ2, APC2, STAT6, GJA3, MAPK14, CACNB2, WNT3A, ACSL5, RECQL5, LYN, SGCG, PTGFR, SOX18, GNG2, LDB2, RPS6KA1, PDE5A, ACSL6, KLF5, BRMS1L, PNRC1, TBXAS1, EMILIN2, HCK, RGS2, GRHL2, NFKBIA, PTP4A2, BCL2L14, LSM2, PLAUR, PTPN22, TFEC, EPHB1, CRYAB, MAML3, CRTC2, HMGCL, POU5F1, GSTM5, GLIPR2, KRT7, IL7R, ALG1, MYO18B, SHMT1, MNAT1, JMJD7-PLA2G4B, TGFBR2, COASY, CDC42, CXCL13, TRIM41, APOD, GCH1, ITGA2, LAMC1, MET, EGLN3, GFAP, RPTOR, NFIA, CTBP2, GTF2B, MYLK, DNM1L, HAND2, TLE1, IFT38, ALB, RAC1, CLASP1, CCT4, ARHGAP17, ENTPD1, MTMR7, SNTG1, HSP90AA1, NOSTRIN, CDK2, HMGB1, IGSF21, KCNA1, MUC20, BCAR1, CHRM2, KCNIP2, MCM4, LRP1, RUNX3, PKP3, NCOA6, APOA1, GSTM2, ASCC1, HSD17B12, ANXA9, FZD7, FHL3, CCDC90B, TTR, PACSIN3, SYTL3, DPYSL4, TWIST1, DSCAM, CENPF, CREB5, RNF11, BLVRA, FAM50B, PZP, SYT3, CMA1, NFKB1, TOP3B, PARD3B, LY6H, FNBP1, ELAVL3, SLAMF7, FPR2, HEXB, PCYT2, BCL3, KYNU, ABCC9, RGS11, RGS20, JAG2, HIF1A, MED10, SULT2B1, TINAGL1, CCL8, CAV2, ADAP1, KLF13, UBE2D2, TNFRSF8, DISC1, NPM1, PGR, TBC1D1, CCDC89, KCNH1, MYOM2, SHH, PTPN14, RAB1A, KMT2D, TLR1, DHDDS, CTDSPL, CXCL6, PRKAG2, CPT1B, XPO6, AKAP19, F13A1, MAP7, IGF2R, PDE1A, PAM, RASA3, CDCP1, ST3GAL2, NCOR2, VAV3, RAB11FIP1, CD80, VNN2, CHN1, TBC1D8, ALOX5, CCDC106, BTLA, NEFL, CPT1A, IDH3A, KLF6, CD82, PLCB4, BCL2, PRKG1, TAF1D, CIT, MYL6, PRRT2, GPR37, RPN1, CLASP2, RERE, RER1, BDKRB1, ATXN1, PDE7B, VWF, HLA-F, OBSCN, TNFAIP6, TAOK2, NHERF2, EIF3E, GAP43, ANK1, ASB2, NCALD, NRXN1, IL6R, FCGR2B, CRABP1, STMN2, MAP7D1, MAF, FLI1, DDX5, PCNT, EPHA5, LEPROTL1, FKBP4, PCYT1A, AMHR2, CDH2, KCNQ5, TGFB2, CIRBP, LRRFIP2, BRMS1, EMILIN1, ATF3, ADRA1D, LY9, MCM7, FERMT2, RGS10, NCOA2, MAP4K5, KCNJ9, PDGFRA, CCND2, TPM2, COL20A1, DSG1, BUB1, RABGGTB, RASL11B, ANTXR1, DBH, KCNIP3, MAP1A, NOP56, FLT3, HEY2, XIRP1, ACTN2, IGFBP5, AGPAT3, IL5RA, TGFB1I1, TGFBR3, EXTL3, SKI, RGS5, DTX1, KCNA3, SERGEF, SOX5, CD1B, SGCD, CCL11, CD93, LIMS2, MEF2C, CD22, EMP3, NR1D1, AKAP12, GAS7, RAG1, LPP, PITX1, ENPP3, PTPRB, TGM3, ESYT2, SREBF1, DOCK10, MAP1B, PAK1, CC2D1A, NCK2, CBX4, EIF2B3, ITGA5, NUP210, PPFIA3, ABL1, DOCK2, VWA1, ITPKB, PRKCA, GNG12, VEGFA, CEACAM5, ITGA6, ADCYAP1R1, INHBB, HSPB6, EID3, ARNT, GALR2, TLR10, E2F6, CXADR, DPYSL5, MBOAT2, PEX19, LAMA3, MAP6, CTDSP2, CHGA, C1S, RCVRN, ENTPD8, KLF9, SMARCA2, PCGF2, ID3, CALB1, CABP1, MGST1, TNNT2, POLR1C, RASGRP4, GPSM1, AGK, LILRB4, MAP3K3, UBXN11, EXOSC7, FZD8, PROC, ANXA6, PSORS1C2, KCNMB1, SNRPF, STAT5B, PER1, CPAP, HLA-DPA1, MAFB, CHMP4C, ENTPD3, GRIN1, GRIN3A, PAX5, GGT1, NOS1, CD9, CASP8, AACS, ADCY2, CCNY, MED8, IQGAP1, DCTN2, RAP2A, SIGLEC10, TNXB, IQGAP2, PDGFC, ARHGEF2, GAK, RACGAP1, ITGB2, CBLN4, DGKZ, ABL2, CYB561D2, GNB3, NEFH, WNK4, GTF3C1, CASQ2, BOC, TCF4, ELK3, TNK2, PRKAA2, PLA2G4E, SNX9, TNFSF14, CDK17, TRADD, POU2AF1, SGK3, IP6K2, BSN, MZF1, HSD17B2, LEF1, EPHA1, RALGPS2, INPP4A, ITGA2B, FERMT1, CKMT2, ECE1, PCP4, CLDN4, PFKFB4, MAP1LC3A, SENP2, ITGA4, HIF3A, FOXP2, TES, PTPRZ1, ANKS1B, DES, ACTC1, RXRG, RASSF1, MEX3D, SERPINA1, XYLT2, LAMA5, GRIN2A, FGF5, SEMA4A, CBX8, RUNX1, C9orf78, MED1, SHANK1, ACER1, PTPRN, F2R, HGF, RUVBL1, LAMB3, KCNAB1, GATA6, ARHGAP10, UBE2I, PLA2G5, GJC1, KCNQ3, MDFI, CACNB1, MAP3K5, SDC3, ITPR1, NUCLEOLIN, GRHL1, HECW1, ARHGEF3, SOX6, PPP2CB, CDKN2A, PPP1R13L, BICD1, CDK2AP1, PDE3A, AXIN2, CPEB1, FGF7, GTF2I, THRB, LMNA, MUC1, IKZF4, MAML1, AHDC1, HHIP, CHN2, RUNX1T1, TXNRD1, FBLIM1, S1PR4, A2M, LTB, ST3GAL4, GNG11, LAT, CCNK, G3BP1, PAX8, OXT, MPC1, HLF, PBX1, PIK3CD, PIK3CA, NFIX, SOX11, MEGF10, MATN4, TNNI3K, MAG, ACVR1, DOK4, PPP1R9B, HDDC3, EFNB2, EIF3K, RADIL, NR1H4, PIK3R1, PPP1CA, LRP2, DSCC1, FCRL3, TJP2, RBPJ, WDR33, MAMSTR, SGSM2, GNAS, NOTCH1, EBF1, MOB3B, ALOX15, ARL6IP5, CSGALNACT1, GLMN, HERC2, SULT1E1, ELN, CIC, CXCR4, KLF11, RGS3, C1QTNF1, PRKACA, OPCML, MTMR9, ETNK1, CD33, TTF2, PHYHIPL, TPM1, CCL13, CALM3, SNCA, DMBT1, MAPK8IP3, LPXN, INSC, SRSF7, RBBP4, TRPC3, FKBP5, CYTH2, SH3PXD2A, TANK, MACF1, COMT, PAX6, KCNH5, DNAJB1, ACVRL1, POLR1A, MAPK3, HOOK2, ESR1, TAB2, NRGN, RB1, XYLT1, MARK4, CYP2A6, GMFG, SCUBE1, STAG1, TRIM29, SKAP1, APOB, CAPN1, PIP5K1B, ERCC6, HSPA1B, ACSM3, FANCA, KDR, COL18A1, RARA, TNNC1, COL17A1, LPL, DMPK, IDUA, CFL1, SSPN, GAB2, CTSG, VHL, HBB, CCL26, KRT20, SYT6, PTPN2, ZNF148, GZMB, TRPV6, CD1D, PAPPA, PIP5K1C, ZFPM2, PTN, MAN1C1, CD81, NOTCH3, NLRP1, GRB7, SETD1A, PDLIM4, BID, APLP1, FGF2, ELAVL1, TNFRSF10A, PTPRD, BMP4, DAB1, CCNA1, CYP11A1, JAK1, PC, UPK1B, CFB, PLCB2, TOLLIP, IRF5, RAPGEF2, CACNA1C, DUSP1, EPS8, PRKCG, DTNA, ADRA1B, EPCAM, SPON1, SMAD3, GABRB3, CYP2C18, AP2A1, UBE2E2, CD59, RAD9A, RHOH, MAP2K5, EYA1, MYO16, OLFML3, PARD6B, ZHX2, EID2B, NRP1, SYNE1, PPCDC, SOCS5, KRT15, SAR1A, NCOA7, FXYD1, HSPB7, SKP1, PREX2, CLEC11A, PER3, ACOX3, RPH3AL, F7, SRRM1, RPS6KA2, NLGN2, TAL1, CLIC5, POLR1D, PRRX1, ALDH2, EPAS1, FGF9, YWHAG, TPD52L1, GFRA2, SRGN, SPP1, PFKFB3, GYPC, BIK, GLDC, IL6, RAD18, SYN2, KITLG, JAM3, WIPF1, EPM2A, HAVCR1, RCBTB2, FKBP10, RAPGEF1, CLIP2, GUCY2D, CORO1A, PHACTR1, TUFT1, NFIC, TUBGCP2, EPHA2, PHC2, EVL, SLCO3A1, MAPRE2, FCER2, LRP5, COL9A2, ANGPTL1, LYST, NPR3, CLDN1, LPCAT2, ARHGDIA, BAALC, ATP6V0C, IL18, ANAPC7, ELK4, NTN1, SNAP25, DOCK1, VAV1, NECAB2, MAGI1, FOXP1, IGFBP7, NSF, MUC16, TCF12, CBFA2T3, LIF, MSX1, FBP2, ARAP1, PHOSPHO2, RCN3, STC2, JUP, NR5A2, YBX1, SMAD7, SRC, CACNA1H, BANP, TRIP13, HLA-DOA, SNCAIP, MPRIP, SLC9A3, KCNH2, PPP1R14A, CD40, PIK3CG, FLOT1, NUMA1, NRIP2, ALG14, PEA15, CADPS, RAD52, SORBS1, CACNA1B, PAPPA2, TNFRSF25, ERN1, LMO1, ERBB4, SLC9A1, PHLDB2, LOXL1, CTNNA1, RTN4, OGDHL, EVC2, PTPRH, NLRP3, GBE1, FGFR1, SYT1, NFIL3, STMN1, ACACB, SHC2, FCGRT, CLDN5, CXCL2, LTBP3, CRNKL1, MYB, GALNTL6, REM1, AP2A2, HSPD1, HSPB2, ADAMTS4, RUNX2, BMP6, APBB1, TERF2, ABI3, ODF2L, GTPBP3, UNC5B, COL6A2, FLNC, CRADD, IL12A, BMP7, CCL7, UNC5A, GNG7, VDR, SPARCL1, LURAP1, ACSM5, HSD17B1, RYK, LSM6, SPRR3, GHR, PMM2, HK1, NIN, IKZF1, PRKCSH, RIN3, ERC2, RBPMS, FPR1, NEDD9, ZCCHC14, SDCBP2, MMP9, TFAP2A, MTA1, AOX1, PLOD3, NFATC1, FOXF2, NOS3, CDS1, ALDOA, GIT2, SPC25, PRR14, TALDO1, SCTR, ERBB2, MSLN, CASP10, CORO2B, ITSN1, RAB25, NCOA1, CFD, NBEA, NISCH, CFAP263, CDT1, DCTN1, PRTFDC1, TCEA2, TRAF7, FES, TRIM5, SUB1, UGCG, MBD1, KRT17, SCUBE3, VIP, INSM1, STARD13, SHE, LAIR1, MITF, RCAN1, JAKMIP1, PPP1R16A, HNMT, PSD, TRPC1, AQP1, LPCAT1, COL4A2, GSTP1, RAI14, ADAM19, GRB10, HOXA11, PKIB, AANAT, IL1R1, COMMD7, JAK3, STK11, VCL, RND3, PSMC2, PDE4D, CHFR, NPAS2, DOK2, KRT19, F11R, ST6GALNAC2, SLAMF6, DPYS, NDC1, OSBPL3, GRIA1, B4GALT1, IL1R2, PTPRE, KCNJ6, HSPG2, GUCA1A, GRAP2, ITPKA, TACC2, ERG, ALDH1A3, DNAJC1, FCN1, ARID3A, IL21R, NDFIP2, SCG3, SCARF2, GNL3, PTBP1, TP63, PLIN1, RXRA, PRPH, WWOX, S100A10, SPARC, MTHFD1L, TIAM1, DBNDD2, KRT1, EPB41, LRRFIP1, GAMT, STX1A, PRDM1, AP2M1, STAP2, GDI2, RNF216, PDE8A, GAL, SCN1B, MCM5, SRGAP1, AKT3, CXCL5, TRAF5, TTBK1, ALDH1A2, DNMT3A, PRKAR1A, CXCL12, PFN2, C1QB, CDC25B, NQO1, ATF7, XDH, KCNG3, RAB27A, SEMA3B, ELANE, GALNT9, MEF2D, CSNK1E, ENOX1, CPXM2, SIX3, GSTM1, NAV2, CCS, ACTA1, SPRY2, CDK6, MTA3, PPBP, IL1B, SVIL, FCAR, DDR1, PPFIA2, ANTXR2, EPHB2, PTPRT, PHGDH, ASAH1, EFEMP2, ICAM2, GRIK3, PRX, SLC15A2, PDE4B, SIX4, EIF4EBP1, IL33R, MAPK4, BACH2, GRID2, COL25A1, SGK1, BBC3, KAT6B, LAMA4, USP13, AK7, EZH1, ETS1, RBP1, ZFYVE9, COL5A3, DLGAP2, ADAM12, GNAI1, THRA, POU3F1, STAT5A, RARG, ACTN1, GNAO1, PSMB2, BCAN, CPT1C, SHF, CCHCR1, LRRC7, ID4, CD72, RNH1, TMPO, SIRPA, MTSS1, PSTPIP1, PTPRS, IL1A, KCNQ2, MAPKAPK2, UPK3B, CYTH3, KLF2, TSC22D4, TRIM62, DAP3, UPF1, DAZAP2, ADRA2A, HOXA13, BRCA1, CCL23, DACH1, PRSS23, CREG1, GTF2A1, STAMBPL1, AMOTL2, PXN, UBAC2, RARB, ELAVL4, ARHGEF12, CFTR, B3GAT2, AFAP1L2, HSF4, ARMC7, SELE, GRIA4, CHRM3, PTCH1, DPYD, ELAVL2, ANGPT1, SYN3, TSHR, ITGB7, MASP1, CRMP1, CLK1, CDC42EP3, NQO2, PKD1, FAM124B, SOD3, PDXK, PARD6G, GNB4, PKMYT1, MYO10, LHCGR, CD38, GNA12, FANCI, FGF17, SPMIP5, FGFR2, GRIA2, PRKCZ, KCNIP1, WIPF3, PDE10A, MSH2, PARK7, TIMP4, SERPING1, TANC1, SOX8, SRSF5, ARHGDIB, UCHL1, RAB11FIP5, GSTM4, IFFO1, ZNF423, SALL1, ESR2, PIK3C2G, BTRC, GLI2, DMGDH, POU2F1, RAPGEF5, TAF1B, SRSF1, KIAA1217, CMKLR1, FYN, MAP4K4, FBF1, EDNRA, HSPA2, RASGRP2, SMAD6, RRM2, PARP4, FOSL1, CPS1, AGPAT2, EHHADH, ERBB3, FBXO32, TH, MMP12, MCCC1, GRIN2C, CXXC5, TLE3, DLG4, MVP, LEP, DAB2IP, ITGB4, ELF1, MED9, KRT5, TAB1, HUNK, CHKB, NOTCH4, COL4A1, THNSL2, TBXA2R, ZAP70, ZNF521, AP3S1, LASP1, CTDSP1, PPARD, NSD1, NFASC, CD226, HPCAL1, FGF12, ACHE, LILRB1, PDGFD, FEZ2, UNC13D, KCNA5, MYO7A, MAPK8IP2, ABAT, TAF4, LYL1, KHDRBS2, SCIN, NCS1, GM2A, DYRK1A, HUS1, B3GNT5, FHL2, MTHFD1, ITK, S100A14, KRT6A, S100A6, GRK7, HOXA1, BCL6B, SLPI, PISD, AKAP1, NMUR2, EIF3H, GATA2, ADAM10, RYR1, PRRC2A, SFN, PLEKHA8, LCK, LMO3, KCNJ11, DLG2, ARID5A, LMO4, PRKAR2B, DHX9, LAMTOR5, NLGN1, RAD51B, MYOC, COL2A1, INPP4B, RPS27A, TXK, PKM, CCL5, NTRK1, PRDX1, CBX5, SMURF1, TSC2, MLC1, ATF7IP2, VIM, SLA2, KCNC1, PTPRF, AKAP3, PTH1R, CLTC, GNPNAT1, CCT5, RUFY1, APBA2, ITPK1, SHANK3, SYNGAP1, WHR1, CSNK2B, HOXA10, NDRG1, PPP1R9A, HHEX, HSD17B8, PPT2, UGT2B15, PRMT2, KCNJ2, CDC73, IL20RA, OGDH, MOB4, SMAD9, MAL2, CCDC158, STAT3, NKD2, PPARGC1B, AAR2, HBP1, ADIPOQ, RAMP2, IGF1, SCN4A, FGR, SH3YL1, NEK6, HOXB6, SYNC, USP21, LAMC2, PLXNA4, INO80C, CHSY1, VASN, EIF2AK1, CRIPTO, UBTF, ADORA2A, RAB6B, VAV2, NR2F1, ADCY5, PITX2, CUX1, PALLD, OCLN, AFMID, PTPRC, RBKS, CD300E, GSTO2, MORF4L1, PRKDC, COL6A3, SIL1, HLA-DRA, SIX5, ITGB3, NTSR1, ZZEF1, CADM1, MPL, STXBP1, ACOT7, PHKG1, GGA1, GNA11, POU2F2, FLII, PRDM2, TK1, SETMAR, CD48, FBXW11, MST1R, FUT9, NT5E, GABBR2, COL5A1, LIMS1, DGUOK, MMP13, RIPK2, CTSK, PKN1, TNIK, ACO1, WNT7B, WWTR1, EPHA3, CALD1, CNTNAP1, F10, TNFSF11, ITGAX, SRSF2, GTF2IRD1, ACP1, ACOX1, IMMT, DPP6, CSTA, STX2, ULK1, SMARCB1, P4HA1, POLA2, GPSM3, RAB8A, NGF, SECTM1, BIN1, ZFP64, REV1, NTF3, PI3, AGPAT4, AKAP13, TLR6, POLR2F, OSR1, GRIN2B, PRUNE2, RPE65, NMNAT2, TGFB3, CASP2, NRXN2, PFKFB2, CNTNAP2, CCND3, HYAL2, MAPK12, GCNT2, NPHP1, GIPC2, FUT3, DPT, CD1E, NEU1, DCP1B, DLX4, MAPK13
Column: Table5.XLSX-BLCA-Gene_Symbol
Caption: Click here for additional data file

Paper: PMC8770539 (part 1 of 4)
